Paper: PMC13765885
Gene lists read by software from the paper's tables and supplementary files (Rummagene). Names were converted to human gene symbols, whatever the organism studied; row order is not kept.

Column: v1.xml-Table_1-IDX
Genes (9): C6 C2 C7 C12orf57 C4A C3 C9 C5 SUPT20H
